Gene lists read by software from the paper's tables and supplementary files (Rummagene). Names were converted to human gene symbols, whatever the organism studied; row order is not kept.

Genes (1812): LDHA, ARPC4, DHODH, GRB2, PAPSS2, RPS5, TRAP1, TGM2, RPL3, PDXK, RANGAP1, CSTF2, ENO3, EIF6, H3C1, PTBP1, OTUB1, S100A8, FOLR1, COPS4, MYH9, MAT2A, PSIP1, PGRMC1, TBCA, TUFM, NMT1, CAPZB, SF3B3, VPS25, ARG1, CIAPIN1, RPS11, RAB11B, DHX15, KRT18, SKIC8, H1-10, UBE2L3, PSME3, AP2S1, RBM10, DSG1, NFYB, RALA, PPIC, EIF1, FBRSL1, NUP62, DBR1, RARS1, HP1BP3, HCCS, PUS7, APOO, GTF2F1, DDX18, TSPO, DLD, MRPL47, DNAJB12, ATP6V0C, WDR70, RAB5A, SERPINB5, DDRGK1, MGST1, HNRNPH2, LTF, MRPL46, TWF1, GNB2, MCM2, NDUFA6, HSPA14, NXF1, PSMG1, PUF60, MFF, EEF1B2, CPA4, EDIL3, BCKDHA, EEF1D, ANXA11, PGLS, TCERG1, EPHX1, HDGFL2, ERO1A, ACSL4, MBNL1, YWHAH, DDX17, CCT5, RFC4, ITGA6, EIF4G1, ANXA4, GNPNAT1, HIBADH, TWF2, ATP5MF, RUVBL1, XRCC6, EPPK1, AIFM1, TIMM21, ESD, PRDX3, NAP1L4, NUDT5, TRIP10, HNRNPC, PSMD13, PTGES, MATR3, UFD1, ADSS2, CAT, GSDMA, DECR1, TP53RK, RFC3, ALDOA, HSPA8, APTX, EIF3G, RPS9, RTCB, PRPSAP1, NUDCD2, PDE3A, PPP1CC, PPP1R7, RO60, TIGAR, DDOST, HSPH1, PLIN3, MRPL14, RPRD1B, PRPF4, GNAS, SSR1, ANP32B, PTRHD1, AKR1B1, NDUFAF3, GANAB, EIF3L, HSPA4, GSR, METTL1, SEMG1, CTPS1, RPS7, CANX, HSPA5, BLVRA, PSPC1, HMOX1, PRDX2, PLOD2, MTAP, ANXA3, ERLIN1, KPNB1, SNRNP40, GLUD1, UBE2N, LAMTOR4, DNAJC7, PDIA4, DNAJB11, PSMD5, ADK, SNRPA1, TMX1, RPA3, C8orf33, SAE1, TIMP1, VAMP7, PEBP1, FABP3, BET1, PSMA6, HSPB1, PAICS, NUDT21, GSTK1, SBDS, SDHB, DPYSL2, TGM1, DDX46, QARS1, SUPT16H, SRSF2, HK1, COTL1, CNDP2, POLR1D, EMG1, KRT6B, MAGOHB, PRCP, WARS1, RBM17, SLC1A5, VIM, RPL18A, GLS, TKFC, MRPL53, MTA2, TBCB, KRT16, FUS, ST13, EMC1, ATP5MK, POLR2H, CDSN, SNRPB, UBLCP1, PSMD7, HNRNPD, RPS2, PDHX, FABP5, PFN1, S100A4, BUD23, RBM14, ACADVL, MRPL28, ACAA2, CFAP20, MDH1, SLC25A24, ANXA1, PSMD11, PFKP, TXN, DNAJB4, ORMDL2, CALR, KRT31, ATP6V1G1, MPZL1, GRHPR, PPIL1, SLC25A6, TSNAX, ACTA1, COPS5, MCM3, ALOX12B, A2M, CYB5R1, ANXA2, SEPTIN11, FGF2, SFPQ, BCAS2, MTHFS, SRI, APRT, SF3A2, YARS1, DSTN, LGALS3, PCYT1A, PGK2, DFFA, PCNA, RFC5, CMBL, SNX6, TPT1, CD46, RPS3A, FKBP9, GFUS, LTA4H, YME1L1, HNRNPH1, PPP1R8, LSM2, RPL26, CDKN2A, GNA11, TARDBP, DUT, TYMP, PSMD14, NOSIP, UBB, SAP18, CIRBP, AP2A1, VPS4A, RFC2, IST1, AHCY, MYL9, ITGA11, NUP50, KRT86, GNAI3, EMD, AKR1A1, RHOA, SSRP1, PTPA, MRPS18B, PSMB8, ARL3, GATAD2A, RBM12, ELOC, SARS1, RPL18, DEK, TUBG1, PFDN1, RXRB, P3H1, NUCLEOLIN, RAB21, YWHAE, ALDH7A1, GET4, HSPBP1, PPT1, NIPSNAP2, FKBP8, ARF5, SEPTIN7, EXOSC5, FH, PRPF19, KRT78, TMEM43, CD2BP2, SRP68, MDH2, HMGB1, PSMA5, TLN1, KRT77, SNX1, MTDH, SPAG7, DARS1, GMPPA, ACTN1, DLAT, CD59, GCLM, BAIAP2L1, MYOF, ZNF622, RAB14, EIF3M, SRP14, CISD2, MRPL48, RPS18, COX6C, CYB5R3, GLRX3, CAVIN1, LGALS7, RBMX, KCTD12, RAB7A, LANCL1, PPA2, LUC7L2, ANP32E, ERLIN2, PTGES3, BUB3, S100A9, PABPN1, GLUL, CTSC, LIMS1, LAMB1, GCSH, LETM1, CAND1, CTNNA1, EXOSC9, S100A11, GSTO1, ACAD9, NUDT1, PPP2R1A, MRPL44, ATL3, SHMT2, PLP2, RPL7, SARNP, LMNB1, CDC37, DHRS4, DPM3, MRPL50, RPL14, TRAPPC3, TUBAL3, LDHB, MAPRE1, GDI1, NDUFB10, H2AZ1, ARFGAP2, IDH1, PDCD10, OTUD6B, SF3B6, TOR1AIP1, FKBP11, GMPPB, SKP1, PSMB5, TALDO1, ATAD3A, BUB1B, FXR1, DCTN2, AARSD1, DCD, CSNK1A1, COPZ1, SAMHD1, SNRPD2, ATP5F1A, KRT1, NUP93, M6PR, CALML5, DBT, PCBP1, HINT2, EMC2, RDX, SDCBP, VPS29, PGM5, HADHA, RPS24, SNW1, PA2G4, PRIM2, FUNDC2, PSMB2, UPF2, NDUFB8, FN3KRP, UROD, SERPINB12, RPL36, SCCPDH, LMAN2, RPS13, RBPMS, MRPL22, ACLY, UFC1, PRKAR1A, EEF2, KRT6A, UBE2V2, MAD2L1, S100A6, HNRNPA1, GCDH, SLC25A3, IARS1, EIF4A3, ETF1, CSNK2A2, RCC2, ATP5PD, DPM1, NADK2, CPSF6, COX20, CAPNS1, MAP7, NNMT, PPA1, TFAM, ELOB, PPP1R12A, B2M, PSMA3, SRSF9, IMMT, VAPA, HSP90B1, P4HB, LAP3, CCDC124, CCDC134, AFP, RPLP2, SYPL1, ZC3HAV1, CTTN, RAVER1, CPS1, RPA2, VDAC2, NPM1, DRAP1, POP7, CLPX, AIP, RPS20, DLST, DR1, SRSF7, KRT2, ACTR3, EPRS1, SFXN1, KHDRBS1, ATP1B3, UQCRB, RPS15A, MCM4, NAPA, ZC3H15, KPLCE, PAF1, FEN1, ASAH1, NDUFV2, PRPS2, H1-2, H2AC20, H1-4, PMPCA, ETHE1, MRPL4, NUDC, COPS2, S100A13, HSD17B12, PSMD8, TPI1, HIKESHI, SF3B2, PIP, COPS8, COX7A2L, EWSR1, ARCN1, PXN, RMDN1, CSNK2A1, RAB1B, RPS27, ITGA5, CTSD, PSMC6, CHCHD3, SORD, G3BP2, UNG, CMPK1, ETFA, ACTL6A, MRRF, NPLOC4, GNPDA1, RAB18, ACOT7, SEPHS1, RAB2A, FLNB, CASP8, ABCF1, TXNRD1, B4GALT1, PSMC1, UBE2S, ECH1, PMM2, CKAP4, MIEN1, ASF1A, SPTAN1, INPP5F, GSTM3, NUMA1, SELENBP1, DRG1, PFDN5, TOR1A, RPL22, RRBP1, ATAD3B, SLC25A10, SGTA, CNP, SPIN1, SPCS3, REEP5, PITRM1, UBE2I, GFPT1, GALE, TES, PRAF2, IDH3A, HSDL2, ARFIP1, FN3K, VCL, MKI67, EEF1E1, BZW2, ATXN2L, PITHD1, ZNF326, FKBP1A, TXNDC17, HINT1, RMDN3, HSPE1, SND1, PAXX, ARF4, PSMD12, GALNT1, RBM4, NDUFS8, PSMD4, LYZ, PMVK, SURF1, MPG, CFL1, PROCR, A2ML1, MRPL43, MRPL27, LGALS3BP, OLA1, SUMO1, UBA2, MRPL2, EIF2A, QKI, ISOC1, KPNA2, APOD, EIF1AY, GAPDH, JUP, HNRNPA0, EXOSC6, HMOX2, AZGP1, MTX1, NDUFS5, MVP, TMEM109, RPL26L1, ACP1, MAP4, VAPB, DYNLL1, MRPL13, GLO1, GPX8, SH3BGRL, PGM2, RPS25, PARVA, SET, BPNT1, ADAM9, FARSB, RPLP1, PLCH1, AHNAK, HSPA4L, DYNC1LI1, STIP1, MAP1LC3B2, RPS23, LAMTOR1, CALML3, MTPN, PHF6, ACO2, RAB10, RPL6, SFXN3, PSAT1, LMAN1, ERG28, TPM1, LUC7L, CZIB, TMEM97, DCK, KPNA3, NUP35, RBMS1, MCM5, EHD2, DYNLRB2, FOXK1, SCGB2A1, CLINT1, RAB35, DAG1, UBE2M, NLN, TMCO1, SYNCRIP, TXNL1, LRRC59, UBXN1, HTATIP2, RNASEH2A, LOC102724023, RAP2C, MRPS17, PPID, AKR1C2, PSMC5, LLPH, CTSZ, NUP210, MAIP1, NDUFS4, GFM1, ABHD14B, PAK2, UQCC5, RNPEP, NQO1, NUP54, CTNNBL1, ERP44, RPL34, SRP54, PLOD1, IL36G, SPRYD4, GSDME, NAA10, EXOSC2, RUVBL2, MESD, AK3, NARS1, ALDH1B1, SCARB1, COX7A2, RPL32, DDX3X, PIN1, SRP19, ACTB, PPME1, SNRPD3, AGK, IDI1, PRKACA, PHGDH, PSMA7, EEF1A2, TYMS, FUBP1, CALD1, PGK1, ANP32A, BOLA2, RPS27L, PURB, RPL8, BAX, AHSA1, ERH, RPS4X, CLIC4, LASP1, PITPNB, PON2, TOMM20, DDX39B, KHSRP, PKM, CLU, RACK1, CORO1B, LRRC47, PTGES2, TIMM50, TMEM126A, ATP6V1E1, ATP6AP2, MRPL39, DDX1, KRT80, CKM, AKR7A2, UBAP2L, RCC1, GNL3, MAT2B, SLC25A20, DAP3, GBE1, DENR, ARHGDIA, STMN1, SUB1, NUP98, FLG2, SEC11A, RPS17, TSLIG3A, DDX6, CDK4, RPL13A, MRPS30, RPL28, IGFBP7, BAG1, SCO2, HTRA2, GET3, KBTBD3, EIF3CL, CCT4, SEC61B, POF1B, UGP2, SMARCC1, SHMT1, TPD52L2, CPSF7, POLDIP2, FKBP4, HPRT1, CARS2, HNRNPU, APMAP, TIAL1, CAPZA2, NDUFB9, MRPS18A, RAE1, CUTC, ADH5, HIGD2A, PPP4R2, FAF2, VPS28, FAHD1, ACSL3, ANXA7, IDH3B, NHERF1, RTN4, YBX3, RBM3, EIF2B1, MRPS22, POR, IL18, HSD17B4, PDCD6IP, MRPL10, TUBB2A, TOMM34, LXN, NSUN2, S100A14, FASN, PGAM1, GSS, ME2, COX4I1, STUB1, COX5B, BCAP31, USP14, ATP5PO, MRPS27, OCIAD1, NIT2, UQCRFS1, TRMT10C, IDH3G, SEC24C, RPL27, DDX49, NQO2, HEXB, GADD45GIP1, HMGB2, WBP2, YWHAZ, BAG2, PAIP1, PHB2, SLC7A5, CCT7, LMNA, NPTN, OXSR1, FARSA, RAB9A, RRAGC, PCYOX1, PSMA4, RPL19, IPO7, RPS26, NACA, PPIL3, PSMD6, MRPS9, RCN1, HNRNPM, P4HA1, HSD17B10, PGP, EXOSC4, CACYBP, BASP1, ALDH2, CDKN2C, SERPINB3, EIF2B2, S100A7, COPB2, EIF5, TOR1B, VPS26A, GPD1L, HLA-B, DDX21, B3GAT3, PSMC4, DBNL, ENO2, RPL10A, TAPBP, HNRNPF, PNPT1, SAR1A, MRPL19, EMC4, TKT, PACSIN2, SLC25A1, ARPC3, ALDH3A2, AP1S1, MCAM, COPE, PRDX1, PPP2R2A, PSMC3, HNRNPR, AIMP1, SEPTIN2, GOT1, PABPC4, ZNF207, SRM, SEMG2, VDAC1, HLA-A, ARPC5, MRPL12, GSTP1, TIPRL, PPIA, AK1, TIMM44, PSMB3, POLR2E, SLC25A13, DNAJC21, RHOG, GPNMB, GPD2, PFAS, PYCR2, COPS6, TXNDC12, GM2A, MRTO4, NAMPT, NDUFS2, PSMB1, BTF3, PARK7, G3BP1, PNPO, SNRNP70, GPI, ANXA5, MCM6, PSPH, RPS14, SNX3, RCN2, XRCC5, RRM2, PSMB6, BZW1, PSMC2, HNRNPA1L3, PPP2R5D, ISG15, TCOF1, DDX42, AARS1, SNF8, TMED9, TAGLN, RBM8A, BLMH, NFU1, MT-CO2, EIF3I, MRPL11, DSC1, TAGLN2, QDPR, PYCR1, BMAL2, PRPF31, SNX2, MRPL20, DCTN3, STK26, PRKDC, NPEPPS, KRT24, MRPS15, FAU, DUSP3, CNPY2, PFN2, LMNB2, UGDH, CASP14, RSU1, SNRPF, PSMG2, GRSF1, VANGL1, PALLD, EIF5A, SMC2, RAP1B, SF3B4, VAT1, P3H4, ALB, KRT23, TMED4, ARHGAP1, NAE1, CYB5A, RRAS, HSP90AA1, RECQL, CAPN2, ILK, RAC1, MYL12B, VAMP3, ATXN10, LMAN2L, PIH1D1, MRPL1, DPH5, TUBB6, SOD1, SUGT1, TUBB4B, EIF3E, MRPL9, RPS10, UBE2K, OXCT1, PEF1, KRT72, TPM3, SEPTIN9, MRPL23, STOM, VBP1, TTLL12, DNAJB1, ABCE1, HNRNPH3, NAGK, CAP1, DYNC1LI2, SEC13, SNRPE, DMBT1, NGDN, H2BC12, NME3, APEH, SERPINH1, SAR1B, THRAP3, SNX12, HPCAL1, CRK, MAPK1, ACO1, RPL30, DHFR, MBD2, EIF4E, SDF2L1, TXNDC5, NAPRT, PDHB, SUCLG1, PLS3, UFM1, THBS1, SRPRB, AK2, NIPSNAP1, RAB6A, RPS21, MRPL38, IRF2BP2, SNRPC, HDLBP, UCHL5, ACTR1A, PDHA1, RTRAF, MTHFD2, COPG1, UGGT1, STX5, DNAJC8, TUBA1B, SUMO3, ZMPSTE24, GBP1, EIF4A1, SWAP70, GOT2, PPIB, PRDX4, SUMF2, CYRIB, NIBAN2, RPL12, EIF3D, TGM3, GOLPH3, PALM2AKAP2, TMPO, RPS3, SCP2, VARS1, PTPN1, UBA1, CPNE1, VASP, BANF1, UCHL3, RPS12, KRT10, PSME1, CAPG, MYG1, GMPS, CLNS1A, TRMT112, SNRNP200, PLBD2, VMA21, USP7, CTBP2, CBX3, SMNDC1, COPS7A, METAP1, AK4, CDK2, LARP1, ASPH, PKP1, NDUFS3, PRSS21, UAP1, H3-7, COQ9, PCMT1, CRYAB, HRNR, ALDH9A1, HDAC2, TMED10, RAD23A, MT-ATP6, ERGIC1, GPS1, TBL1XR1, PICALM, RAB8A, NUCB1, CRIP2, FKBP10, PDCL3, NNT, DCPS, SF3A1, UCK2, NDUFS1, KRT9, POFUT1, SLC25A5, ARPC2, PBDC1, UMPS, PSMD3, TSN, OGDH, COXFA4, RAP1A, HBB, FBL, GLRX5, VPS35, EIF3J, SEPTIN6, ARF3, RELA, RPL29, HSPA9, SCARB2, DDT, ACOX1, ARPC5L, PLEC, CALU, KARS1, SF3A3, SPR, MYL6, NCLN, REXO2, CAPZA1, DTYMK, RPL35A, PPIL4, RAB27A, ATG3, NEDD8, EIF4H, HAT1, UBE2R2, NDUFC2, COPS3, ALYREF, SCRN1, SUCLG2, ORC2, CBX5, TMED2, ILF3, EIF2S2, YTHDF2, CUTA, ECI1, EIF4B, MRPL15, NAP1L1, THUMPD1, HADHB, YIF1A, PRKAR2A, PSMB7, CCT3, RPL23, SRPRA, GGH, BTF3L4, STRAP, EIF2S3, WARS2, RBM26, RPL24, PC, RPN1, PPIE, NIF3L1, U2AF2, CSDE1, DDX5, RPS6, TOMM22, CTSB, PRMT5, CLPP, IMPDH2, PDCD4, PPP1CB, COPB1, HNRNPUL2, SRSF3, ZYX, LSM12, RBM39, LPP, CHLSN, PFDN2, YBX1, CPSF3, MOB1B, ACTN4, SDHA, PDIA6, LAMP1, EIF2S1, GNG12, TCEA1, SEPTIN10, NME1, RANBP1, ATP6V1C1, CFL2, SRP9, IDH2, MRPS26, POLR1C, CALM1, RBM15, GRWD1, KRT3, RPL31, EIF3K, ATP2A2, PARP1, PSMB4, TMX3, CAPN1, CSRP1, PAFAH1B1, KRT19, PSMA2, UBTF, MAN1B1, PPAT, SCGB1D2, HCFC1, NENF, EIF3B, PRDX6, SMARCB1, IQGAP1, NASP, YWHAB, SEC62, ECHDC1, FSCN1, TFG, DNAJB6, PPIH, NRAS, HNRNPK, NAXE, C11orf68, IARS2, BST2, PHB1, YWHAG, P4HA2, PMPCB, EIF3F, PGRMC2, ARL8B, ENO1, SERPINB1, GAA, NSF, OXA1L, GNS, RPA1, CA2, CTBP1, C11orf98, ADPRS, BLVRB, RPL21, MSI2, MTHFD1L, EIF3H, HNRNPA2B1, CHMP2A, NUTF2, CST6, FLG, EXOSC7, MRPL24, PPP3CA, SGSH, STXBP1, LSM3, TRIM28, MIF, QNG1, HADH, ANXA8L1, FAF1, SSBP1, ADSL, AGPS, ATP6V1B2, SERBP1, PSMA1, HNRNPAB, DPYSL3, KRT13, EMC8, EXOSC8, PPIF, CHMP4B, H1-5, CSTA, ATP5ME, TMOD3, EEF1A1, TOMM40, PDIA3, CHMP1B, TMED1, PACSIN3, CLTA, MYORG, BROX, NCCRP1, RPL9, ILF2, CKB, PRPSAP2, ATP6AP1, CCT6A, GLIPR2, RPS15, PNP, TSLIG3B, KRT7, NUBP1, MRPL37, ERP29, WDR82, COLGALT1, DIABLO, NTPCR, TST, RPL10, PYCR3, CDK1, ME1, CYCS, RBBP4, PAPSS1, USP39, USP5, KRT4, IMPA1, HYOU1, FKBP3, PDCD6, CAPRIN1, UBE2V1, ATP1B1, HIBCH, PAFAH1B3, PRKCSH, FHL3, NDUFS7, DHX9, POTEI, PSME3IP1, NDUFA13, RBBP7, DPP7, SCPEP1, NME2, ETFB, CRIP1, RAN, GNAI2, TBL2, CDC42, PCBP2, VTA1, GTF2I, ECHS1, EXOSC3, KYNU, DHRS7, VPS45, ATP6V0D1, SSR4, NANS, DAZAP1, TFRC, LYPLA1, ITGA3, SQSTM1, CBS, SERPINB6, TSG101, TIMM23, YWHAQ, HSP90AB1, CNN2, FTH1, MRPL3, CSNK2B, ATP5F1C, COMT, EBNA1BP2, LRPPRC, PABPC1, RTN3, FTO, MGST2, MRPS28, DYNC1I2, CCT8, THOP1, HSPA1A, RPLP0, SRSF5, PPP1CA, NDUFB11, PPP3R1, DDB1, CYC1, PTGR1, SMS, ALDOC, NUP155, CBR1, PDLIM5, AIMP2, RPL17, PPP2CB, NHP2, EHD1, LACRT, FDPS, SH3BGRL3, NDRG1, SSB, UQCRQ, CS, GDI2, PAIP2, KRT5, MRE11, SRSF6, RAB1A, TUBA4A, NONO, TPM4, CCT2, DRG2, RPL13, MYDGF, XRN2, HDAC1, NCBP1, SERPINB4, DAD1, KRT17, PLOD3, ACADM, NSFL1C, COX5A, AP1M1, RPL38, GARS1, TRA2B, FAM50A, HSPB8, G6PD, NCBP2, FBXO22, DNAJC9, HEBP1, SLC25A11, C1QBP, PLGRKT, ARL1, HLA-C, UBE2E1, TGFBI, DPCD, CDC5L, SPTBN2, MRPL21, SEC22B, CRKL, API5, RPL15, ATIC, COPS7B, CISD1, RPS19, ITGB1, HEXA, WDR5, AKR1C3, RPL5, PYM1, ARPC1A, TRIP13, ACOT2, CCAR2, ARF6, ACAT1, RAB32, MCM7, LAMTOR3, RPS28, SERPINA12, PPM1G, ERI3, LIMCH1, MAP2K1, ERGIC3, WDR1, DNAJA1, DSP, UQCRC1, CSTB, GSN, BPNT2, CLUH, EFTUD2, DAB2, PGD, KRT8, HNRNPDL, ATP6V1A, RPL4, KRT12, ENAH, FUBP3, RPN2, PSMD9, SRP72, MAP1B, PGAM5, SFN, RNH1, GMDS, AK6, BSG, CNN3, ITIH2, ALDH18A1, ACTR2, RHEB, CRYZ, SOD2, GLOD4, ELAC2, UQCRC2, MTCH2, DDAH1, RABGGTB, RPSA, PDLIM1, SNRPD1, RPS8, BCCIP, LMO7, PSMD2, RPL23A, ACAT2, RALY, RAB31, ROR1, RPL27A, ACBD3, COASY, HMGB3, SLIRP, ACOT13, TCP1, OAT, TPP1, VCP, GIPC1, NDUFB5, HSPD1, CRTAP, HNRNPA3, FKBP2, GORASP2, SRSF1, NFIC, ATP5MG, IGF2BP3, SLC3A2, MLEC, PIR, FLNA, SIGMAR1, ESYT1, CBFB, DPP3, CSRP2, GGCT, GART, MSN, PYGL, GSTM1, MRPL55, RAD23B, PRDX5, EZR, CBX1, KRT14, H4C1, APEX1, CLTC, GBA1, ALCAM, CST4, HNRNPL, CPT1A, SCAMP3, GRPEL1, LCN1, NAA50, TUBB, PDLIM7, CREB1, NSDHL, CSE1L, RPS16, RPL35, NDUFB4, MRPL45, GMFB, PHPT1, LGALS1, HDGF, SH3GL1, HARS2, HARS1, PPCS, MTHFD1, EIF4A2, DNAJA3, MPST, SH3GLB1, ATP5F1D, EFHD2, KPNA4, RRM1, PLA2G4A, CHMP2B, PRRC1, ELAVL1, RAB5C, ATP5F1B, GALNT2, APOL2, TAX1BP3, RPL7A, SEC31A, SNRPA, CTSA, RPL11, PGM1, PSMD1, CLIC1, ATP5PB, EIPR1, STOML2, TXNDC9, EEF1G, TARS1
Column: ja4c12928_si_006.xlsx-A_vs_A2-Gene

Genes (2156): MAGOHB, SLC25A13, UAP1L1, CAVIN1, GCDH, ARPC3, SSR4, PTGES, SDF2L1, VAMP7, DYNC1I2, NHERF1, BLVRB, PSMD2, MTA2, TMOD3, GCLM, FAHD1, GPS1, COQ9, PPCS, SEMG2, RHEB, DHX15, DSTN, WDR70, SERBP1, CDK2, CDSN, HSD17B4, TFAM, HSP90AA1, TARDBP, PFDN1, GAA, PIP, ACLY, IFT25, ACP1, MRPL11, PRDX6, MKI67, NDUFB9, SF3B4, UBB, MRPL15, ECHDC1, SETD7, DCTN2, PSMG2, MRPL48, EEF1D, RPRD1B, CYB5R3, VPS25, PDIA6, SFN, NDUFS2, OXA1L, TRIM28, FXN, PSMB7, VPS45, WBP11, MGST1, MEF2C, ALB, AGK, GALNT7, PSMA2, HSD17B10, DDX18, CUL4A, DNAJB11, C11orf98, MALSU1, DRG1, PPIF, SH2D4A, SMARCC2, PBX1, P4HA2, C11orf68, PSPH, BCCIP, PSIP1, KRT77, DARS1, MTREX, STATH, CBR1, NAPA, KRT6B, TGM1, RPL23A, EIF3E, ENOPH1, NSDHL, CTNNA1, ARF5, ACOT9, NUDCD2, DNAJB1, SEPTIN2, LAMP1, KCTD12, S100A11, RRAS, ECSIT, VDAC3, HADHA, SIGMAR1, ZNF207, TBC1D13, COX6C, BAIAP2L1, AZGP1, HDGFL2, PRSS21, NAGA, WASHC1, UBE2R2, MRPL4, CCT8, MRPL46, CDKN2A, CCZ1B, PRH1, UFM1, SRP72, YARS2, PSMD1, UBLCP1, MRE11, AGPS, SUCLA2, AP1S1, PRMT5, FKBP1A, YWHAG, BCS1L, SDHA, NIPSNAP1, RAB7A, SCARB1, ACSL4, WARS2, SMR3B, PPP2CB, TBL2, NACA, ANXA3, NUCB1, ESD, ATP6AP1, EIF6, RPP14, MCTS1, SPTAN1, UMPS, TBL1XR1, YWHAE, SH3GL1, GTF2F2, CCDC43, MCM7, PPME1, RAB18, SF3A1, EBNA1BP2, APOOL, RPL35A, PDCL3, UCHL5, DPP7, CCDC124, RPN2, PSMD11, NSUN2, PFDN4, RPS11, HNRNPA2B1, GPD2, PXN, DNM2, DR1, ADRM1, PRAF2, PRPF31, MRPL38, DBT, NPTN, ATP2A2, MET, QKI, CALR, HAX1, PPP5C, IDH1, ZC3H15, SUMO3, GMPPA, HPRT1, PPP4C, MVP, RPA3, MCM3, HNRNPAB, ACTN4, ERP44, SSU72, ARL2, RAB27A, AIDA, SNRPC, PLEC, H4C1, BET1, REEP5, CAB39, EIF3H, PRCP, SLC25A1, PPIC, HSP90B1, SMARCB1, PXMP2, PSMD8, LYPLA1, COPG1, EFHD2, HNRNPU, DNAJA2, MSI2, GMPPB, RPL36, SNRNP40, FXR1, GSDMA, CYB5B, NME2, PLOD2, RHOG, MAPRE1, PALLD, TUBA4A, UFD1, GPN1, FAM114A1, CNIH4, ERI3, GLIPR2, RBBP4, GSTM1, GBA1, SLC25A10, MYL6, GOLM2, PDHX, DNAJA1, U2AF2, RMDN1, HNRNPC, ITIH2, GSTP1, RPS20, TMED10, CHLSN, ILK, RPS10, PPIA, ATP5MG, ITGA11, ILF2, MRPS14, NUCLEOLIN, DSC1, S100A13, SCO1, TF, HMOX2, MRPL49, HSPB1, UQCRB, FLNB, NIPSNAP2, NONO, CCT3, TRNT1, VAMP3, PLGRKT, LYZ, UBE2S, HEBP1, FAF2, PALM2AKAP2, UBE2G1, SRSF9, MRPL12, RWDD1, IMPDH1, SPAG7, H1-3, SPIN1, PDLIM7, TUBB2A, LRRC47, SF3A2, EIF3F, TIAL1, PSPC1, SFPQ, ACSL3, ERLIN1, HIGD2A, ARB2A, CSDE1, LAMTOR2, PRKACA, IVD, ERO1A, MRRF, IDH2, PABPC4, RAB11B, CYRIB, TAMM41, USP7, ACAT2, GRB2, CRABP2, EIF4A2, CSE1L, SH3BGRL, HTN1, KPNA4, RPS2, LGALS3BP, ACBD3, GRSF1, B4GALT1, TALDO1, ALDOC, ARL1, GARS1, UGGT1, PSMA1, SNX6, NUMA1, TPT1, RPL34, DUSP3, EIF5B, VASP, RPL13A, SBDS, PURA, FGF2, OGDH, MRPL22, RPP30, MGST2, GBP1, NDUFAF3, PPIL4, GGH, PTMA, MYL12B, CLU, STXBP1, CSTA, DENR, AIMP1, CDC42, SERPINB12, SDHB, PSMB3, AIP, DHPS, RTCB, SERPINF2, TXN, KRT2, ALCAM, ROR1, SPTBN2, GSTO1, NUP54, DAB2, DPH5, SEPTIN8, RPS6, YEATS4, PCYOX1, TMED4, BASP1, SUCLG2, DIABLO, ANXA11, GNAI2, GDI1, HNRNPD, SERPINB1, NLN, SLC7A5, EIF4G1, COPS3, MRPS2, SNRPA, TMED1, SNF8, EIF3I, NPM3, SYNJ2BP, FN3K, OAT, PSMC2, OCIAD1, ZNF622, LASP1, NCS1, RAB23, PHB1, NAPRT, MAD2L1, RAD50, H2AZ1, HDAC1, DHFR, G3BP2, CALD1, AIFM1, NIF3L1, AK1, TMX1, VIM, RAD23B, PDCD6, ZMPSTE24, PDHA1, YBX3, PLA2G4A, BCAP31, P4HA1, MRPS23, MCM4, GNB2, RPS27L, COX20, GPX1, HLA-B, DNAJC7, PTP4A1, PFN1, CAPZB, CYC1, GPNMB, BROX, COPS4, SAP18, DSG1, PPID, SET, ECH1, SND1, USP10, PFKP, PTGR1, KRT14, DBNL, CIAPIN1, CANX, MRPL42, BST2, SMARCC1, RPSA, RPL7A, PEA15, DSP, POP7, PPP2R1A, ASPH, IQGAP1, HK1, GPD1L, SF3B6, HNRNPA3, PEF1, PEBP1, RECQL, IDH3A, UBE2V1, EMG1, CLUH, SGF29, U2AF1, ADSL, MRPS9, TNFAIP8, VPS29, AFG3L2, ADK, EEF2, UBA3, EWSR1, SCGB1D2, PGK2, IPO7, KRT6A, BPNT1, COPS8, C1QBP, FH, HSPD1, RELA, RPS18, AK6, ALKBH5, UBQLN1, SNRPD1, B2M, USP5, DUT, HDAC2, TSLIG3A, H3C1, CHRAC1, FLG, SRP54, RUVBL2, MCM6, PA2G4, SF3B3, VCL, LAMTOR1, RMDN3, SFXN3, DDX47, GLRX, GNPNAT1, FBRSL1, SRSF7, AARS1, EIF3L, ST13, GNAI3, PSMD7, EEF1B2, TXNDC12, ATP6V0C, MATR3, NPM1, PRPSAP1, NDUFA13, IGF2R, CASP14, GNA11, IDH3G, CNPY2, CKAP4, CST6, PGM5, NDUFB3, TMEM33, PSMD5, PNPT1, TMED9, HLA-C, CPNE1, PDIA3, RPL9, PSMG4, QNG1, PPIE, G3BP1, UGDH, TRA2B, EMC1, MRPS10, ANP32B, DLST, RFC5, FBXO22, PHB2, MRPS22, OXCT1, RPS19, LMNA, ALYREF, G6PD, PCBP1, HCCS, EXOSC9, TOMM22, NDUFB6, ECM1, TUBB, KRT20, ATP5PB, ABHD14B, EIF3CL, TUBB4B, HMGB1, PPP4R2, SNRPE, PPA2, ALDH18A1, UBE2K, SHMT1, PDHB, RPL21, TRMT10C, ARPC5, CAPN2, MAN2B1, MPG, PLS3, TOR1B, TPM4, ALDH3A1, GOT1, ACTL6A, TGM2, CSTB, COX7C, NUP62, NTMT1, PCMT1, DNAJC9, TRAP1, YME1L1, PITPNB, SOD2, AKR1C3, TIMM13, RAB1A, S100A8, MDH2, NIT2, GLO1, NCOA5, IST1, LSM12, PABPN1, NNMT, HDGF, MAT2B, SRP14, MORF4L1, FSCN1, ACTB, ATP6V1E1, CDC123, SRSF6, CIRBP, SQOR, MRPL27, KARS1, NUP50, EPRS1, ATP6V1F, PMVK, NME3, AKR1B1, MRPS18B, DHRS4, SELENBP1, TCEA1, TAX1BP3, PPIL3, STMN1, APOO, LAP3, SEC61A1, PC, DMBT1, ISOC1, UBL7, HSPA9, TGM3, HLA-A, RPL10, LRRFIP2, AP3S1, DRG2, PBK, COX7A2L, WDR82, ITGA6, TFRC, OSBPL9, KHSRP, LUC7L3, SQSTM1, LPP, ARCN1, UPF3B, NTPCR, EXOSC3, MRPL57, LRRC57, TIMP2, RBM17, PTGES2, TRIP13, FARSB, KRT12, GPI, SNX5, DCAF7, HNRNPR, POLR2H, GNG12, HDHD5, QARS1, GAR1, NAMPT, DPM3, SEPHS1, EEF1A2, CISD1, CLTC, AKR7A2, RPS6KA3, HNRNPUL2, MSH5, PFN2, MOB1B, PGLS, EXOSC6, CMBL, CCT7, CS, PDLIM1, NQO1, MRPL21, GNAS, LOC102724023, SCP2, ERH, SSB, HTRA2, ECI1, PIH1D1, CBFB, SCRN1, MRPL16, CMPK1, LMO7, PSME1, PSMD12, CHMP3, RTL8C, HAT1, HMGB3, DYNLL1, EXOSC8, BUB1B, SAR1B, UQCRC2, KRT13, DDX1, COX4I1, BPNT2, PROCR, CAPNS1, PPP2R2A, RRBP1, CLIC1, GOT2, TMEM256, AK4, SF3B2, EDIL3, STUB1, TXN2, GET4, HNRNPA1L3, ARL2BP, EXOSC2, ETFB, GLA, MRPS18A, STX5, GMPS, ARPC2, AP2B1, EIF2A, DYNC1LI2, ATPAF2, LUC7L2, SRP68, PTPA, YIF1A, AHCY, PYCR3, ACOX1, DLD, CDH2, KRT3, LSM6, CHMP4B, GLRX3, RAB14, CBS, MTX2, NHP2, CPSF7, RPL23, COMT, ARPC5L, SRSF5, LDHA, DCTN3, PITRM1, ETF1, PRDX5, FAU, KPNA3, DERA, TBCA, LSM14A, API5, PSMD14, DAD1, RPE, MCAM, RPL31, LARS1, EIF3B, RUVBL1, TGFBI, CDK1, SSBP1, LDHB, GANAB, PNPO, ESYT1, PSMA6, ATG3, CAPN1, NUBP1, TXNRD1, VANGL1, ARL8B, NUDCD3, FEN1, LMNB1, ATIC, ARMCX3, SYAP1, LCN2, EIF2S1, MFF, DHRS7, PRKAR1A, EPHX1, S100A6, SERPINE2, ME2, DPCD, YWHAH, IMPA1, HSPA5, AMY1B, DNAJA3, SERPINC1, SPRYD4, CHP1, AFP, MRPS7, ACTR3, ATAD3A, MTHFD2, DDRGK1, MACROH2A1, RBBP7, RPL12, IMMT, RPS26, SNRPB, HARS1, UBFD1, DDX21, ACYP1, PBDC1, HNRNPH1, BSG, MTAP, PSMD3, FTO, PAIP2, PMM2, PITPNA, MRPL2, DDX42, MAP2K1, TUBAL3, VPS26A, VAT1, CALU, POLR1C, PLCH1, SERPINB3, WBP2, FAM50A, RPL24, RNASE7, ALDOA, TP53RK, SSR1, NNT, COASY, JCHAIN, PON2, HSPB8, HMGA1, SNX12, TSLIG3B, PYGL, SARNP, TSR1, FABP5, TMEM97, NDUFB4, CRYAB, MBD2, NAA50, IARS1, MRPS34, PMPCB, RPL7, MRPL39, PSMA4, GAPDH, TPP1, CTSB, MRPL9, LSM8, RPL38, SEC61B, DDX19A, DEK, MRPS25, MGST3, NEU2, SARS1, RNH1, ALDH1B1, DARS2, PALMD, BCAS2, BANF1, FLG2, YBX1, ACTR1A, RPS28, PRDX4, PSMA7, BAG2, ACO2, SUN2, NCBP1, FAF1, NDUFS3, NME1, MRPL14, TSN, NUDT21, CREB1, TXNDC5, SORD, IL18, PRKDC, PTRHD1, NSF, TAGLN, LAMP2, SLC25A24, KRT1, AIMP2, IMPDH2, COX5B, RAE1, PAFAH1B2, APEX1, RAB35, LARP7, SEC22B, IL36G, PRPSAP2, STOM, LANCL1, PHGDH, PPAT, VPS35, NCBP2, KRT19, DBR1, RPS12, NUDCD1, RPL5, TIMP1, MRPL53, GFM1, PAWR, RAB31, GTF2F1, GGCT, ZNF326, VPS28, PSMC3, REXO2, HPCAL1, POLD2, H1-2, ETFA, AARSD1, ACAD9, WDR77, HCFC1, UCHL3, TAF15, PSMB8, FUBP1, EIF4B, POLDIP2, MAN1B1, POLDIP3, NDUFC2, SEC62, SERPINB5, HNRNPM, EIF1AY, ZC3HAV1, CYB5R1, MIX23, DDX46, SRSF2, MCFD2, CAP1, EZR, NDUFV2, UBAP2L, MTX1, TSNAX, SNX1, RAB5A, MYBBP1A, UROD, FDPS, TMX3, PUS7, SAR1A, MAPK1, TOMM34, CPPED1, TSLIG1, AP2M1, NUP35, HSPA4L, KRT24, ACTA1, DBI, SEC13, UQCRFS1, ENG, ARFIP2, GCSH, NDRG1, PPM1G, EIF5A, RBMX, RPL8, PURB, PAPSS1, SOD1, ITGA5, RAB1B, S100A10, LSM4, RCC2, EIF1, SEPTIN6, CACYBP, NUDT2, ANXA4, TES, MRPS17, TLN1, TSFM, GLOD4, SAE1, RPL11, SEC11A, ADAR, SERPINA12, HEXA, NARS1, POLR1D, COX7A2, RPS7, A2ML1, DDAH1, MTHFD1, DRAP1, LAMC1, NFYC, PGRMC1, COPB1, HIBADH, FKBP3, OXSR1, SBSN, RTN3, PRCC, NXN, M6PR, USP14, ORMDL2, RALY, CCDC47, HIBCH, TMED2, GSTM3, PACSIN2, CDC5L, ATP5PO, C3, MRPL55, MAT2A, PTGES3, APIP, SF3A3, ISG15, PET100, FKBP11, PMPCA, VDAC1, C8orf33, MRPL23, NASP, GNL3, HSPA14, DDX39B, TYMP, SMS, UAP1, ELOC, PGP, RNPEP, PLIN3, POTEI, TTLL12, PNP, RPS15, PDIA4, PSME2, UBE2T, CCT5, ARFIP1, PLP2, PGM2, AP2A1, ALDH3B1, TMPO, H2AX, SFXN1, NDUFS8, SERPINB4, GTF2A2, CDC73, IER3IP1, RAB6A, POF1B, FKBP10, RPS24, NUDT1, SEPTIN11, ATP5F1D, COPZ1, MLEC, AK2, SNRPF, CSNK2A1, SUB1, PGRMC2, ADPRS, GRHPR, DPYSL2, DFFA, RPL27, DDX3X, PTPN11, TIPRL, HSPE1, RANBP3, NDUFA12, PAIP1, EIF4A1, TMCO1, CLTA, ATP6AP2, PRDX1, SYNGR2, FKBP8, MMAB, CHMP1B, LDAH, BMAL2, AKR1A1, EIF4E, SH3GLB1, JUP, HSPA8, CCT6A, HTATIP2, CCT4, APRT, RPL18, CTSA, ARSB, LLPH, XRCC5, EIF3G, VPS4A, NUDT5, ELAC2, MRPL20, PKM, NAE1, TXNL1, PGAM5, SPTBN1, EIF3M, NDUFA9, RPA2, UBE2E1, RDX, MRTO4, PLOD3, RPLP2, PPP1CA, ACTR2, POR, TPM1, H2BC12, DPYSL3, RAP1B, RAD21, RPS17, RBM3, UPF2, KPNB1, THOC6, BAG1, BLVRA, KPNA6, APEH, RPS14, ECHS1, HADHB, PRMT1, ITGA3, ACTC1, NDUFB5, SLC25A6, ANXA8L1, RAN, GSTK1, SYPL1, DPP3, FASN, NELFE, SCPEP1, RBPMS, MRPL37, SPATS2L, COPE, SEPTIN9, NADK2, RALA, TSPO, TMEM167A, DAG1, NT5DC1, ATP5MK, COPS5, ACY1, CD44, BUB3, SNRPA1, RPL35, HSDL2, MRPL24, VPS26B, TOR1AIP1, ABHD10, CD59, STRAP, FOXK1, MEMO1, MYOF, POFUT1, RARS1, HSPA1A, PAXX, UQCC5, CLIC4, DDOST, FKBP2, SGSH, IRF2BP2, EIF2B2, RPS4X, GTF2I, DNAJB4, NDUFS7, RBM4, H1-10, ATP5ME, HIGD1A, NDUFA8, CTTN, RAP2C, NSFL1C, RTRAF, GLUL, PSMB4, CASP8, LTF, SPCS2, CAND1, CSNK2A2, RPL15, MTDH, KRT8, COPS6, PLOD1, CBX1, SCGB2A2, PIGS, APOL2, RABIF, C19orf53, PPP3CA, TPD52L2, CACNG6, CAVIN3, POLR2E, CDKN2C, UCK2, SLC3A2, TOR1A, CDK5, IARS2, SNX2, ALDH7A1, LRRC59, STIP1, RCC1, SMARCD3, PPA1, DECR1, EEF1E1, CNDP2, MYG1, PRPS2, TBCB, RFC4, HEXB, SCGB2A1, BZW1, ZFR, ITPA, LMAN2L, VARS1, PRDX2, MTHFD1L, ALDH2, PHPT1, CTSD, RPL10A, BIN1, UBE2V2, CAPRIN1, KTN1, EEF1A1, SNX3, LRPPRC, CRTAP, CCDC134, CTSH, MTHFS, MRPS27, FN3KRP, RPS9, UBE2L3, PGAM1, YARS1, ITGAV, LAMTOR3, CAPZA2, H3-7, SMNDC1, SRSF3, ATP6V1D, HBA2, EXOSC4, MPST, PSMD6, UFC1, PDLIM5, MAGT1, ATP6V1B2, SRSF1, RHOA, HINT2, APTX, SDF4, RPS25, GLS, LIMCH1, DYNC1LI1, NDUFS5, CLPP, P4HTM, NXF1, CYB5A, CNP, TPRKB, BTF3L4, ATP6V1A, APOD, PYGB, FTH1, HRNR, EIF2S3, RPL27A, EMD, NRAS, HBB, RFC2, RPL13, EMC2, RAB5B, FUS, GPX8, TYMS, KRT86, DNAJB6, PSMD13, PAK2, RCOR1, ATP6V1C1, HNRNPA0, PSAT1, RPL30, CBX5, RPS16, CCS, ATP5MF, FDXR, BCKDHA, DSC3, ELAVL1, RBM12, EEF1G, RACK1, HSPA13, ABCE1, MRPL13, MPZL1, RABGGTB, ORC2, YWHAB, IGFBP7, NDUFS1, ASAH1, GART, ALDH3A2, SMU1, MRPL50, HIKESHI, GNPDA1, DNAJC8, TCOF1, DDT, CD46, SRPRB, CNN3, PPP1R12A, IDE, RRAGC, DCK, SUGT1, ERLIN2, CHMP2A, TIGAR, PSMG1, ABCF2, RPLP1, LGALS1, PUF60, CYCS, KLC4, SUMF2, ETHE1, H2AC20, RPS5, TMEM109, OLA1, MT-ATP6, PDCD4, MSN, ARPC4, ARG1, DNAJB12, CFL1, NFU1, CALM1, ZNRD2, DNAJC21, SUCLG1, AHSA1, SNRPD3, PRXL2A, WDR5, CCT2, GBE1, HSPA4, CALML5, THBS1, UGP2, KRT7, MNAT1, HNRNPL, RPS21, LETM1, PYM1, PPP1CC, HNRNPF, COMMD7, CD2BP2, PITHD1, PSMB2, DCD, TRMT112, UQCRQ, SRM, PFDN2, GTF2B, AP1M1, MOGS, MRPL47, NAXE, COTL1, UQCRC1, MRPL45, ATP5F1C, CLIC3, GET3, NDRG3, ACOT2, KRT78, SCCPDH, PSME3, RPN1, CAPG, FUBP3, CPS1, ATP5F1B, RCN2, PGD, RSU1, CLNS1A, STK26, PGK1, ASPRV1, CYSTM1, ANP32E, RPS3, TAPBP, NT5C, ME1, NANS, LAMB1, CUTA, COXFA4, WDFY1, NUP93, UBQLN2, FABP3, PARK7, HNMT, FHL3, OTULIN, CPSF6, ADAM9, CDC37, PPIH, DHODH, SWAP70, CD58, TIMM21, HSP90AB1, TUFM, PRDX3, CTBP1, LAMTOR4, SNRNP200, NDUFB10, HYOU1, DPM1, SPR, CALML3, DCXR, CFL2, RBM39, IDI1, MAPK14, WDR1, PARVA, KYNU, RTN4, FIS1, HNRNPUL1, SKP1, CKB, ARPIN, LZTFL1, BOLA2, NDUFA5, YWHAZ, PCYT1A, RAD23A, NCLN, CTNNBL1, TPM3, S100A4, PSMA3, SYNCRIP, HMGN2, TIMM44, PPP1CB, DYNLL2, CSRP1, PPT1, TOMM20, YKT6, EMC3, EIF5, KRT17, ALOX12B, P4HB, NECAP1, SEPTIN7, CRYZ, RPS23, PSMB6, NUTF2, MAP7, TXNDC17, TUBB3, ATP1B1, XRN2, ADH5, TMEM126A, PIN1, RRM1, GRWD1, KBTBD3, SMC2, IMPA2, GNA13, MESD, TPI1, GDI2, DLAT, ANXA5, SDCBP, P3H4, SLC25A11, LSM2, TRAPPC3, MRPL10, TWF1, ARFGAP1, KRT23, SKIC8, MRPS26, WARS1, UBA2, CDC34, RPL26L1, PRKCSH, RPL19, GPKOW, TMEM14C, LXN, NGDN, NCSTN, NCEH1, ARF3, NDUFAB1, CHTOP, ERGIC1, CA2, MIEN1, NFIC, PSMA5, PSMC1, ACADVL, ACAT1, MIF, RPLP0, CSNK1A1, PCNA, ARFGAP2, DNM1L, GMFB, BUD23, TKT, KRT16, PLBD2, RAB8A, EXOSC10, CAMK2D, NDUFS4, ENAH, PSMD9, ARHGAP1, VAPA, MRPL41, NFYB, PRKAG1, MRPL18, AHNAK, PIR, RAB9A, PSMC4, TMED7, TSG101, SEC31A, RPS8, NIBAN2, IKBIP, RAB22A, TUBA1C, XRCC6, RPL28, MCM2, THUMPD1, MRPS15, DYNLRB2, RANBP1, DNAJC3, PPIL1, SRP9, NDUFB8, NUP37, ARHGDIA, NAA20, THEM6, HNRNPDL, LMNB2, RAP1A, PRKAR2A, SRI, XPO1, HINT1, ILF3, TARS1, PTPMT1, NPEPPS, NAP1L1, NMT1, PSMC6, SNW1, AP3B1, UBE2M, BAX, SEC24C, CTSZ, COPB2, SEC61G, LYPLA2, DDX5, SERPINB6, PSMD4, METTL1, ACADM, ALDH9A1, KRT9, RAB2A, SNRNP70, TXNL4A, TUBG1, KPNA2, ATL3, SCGB1D1, CCDC25, KRT4, SCO2, TWF2, CORO1B, PSMB5, HNRNPH2, KRT10, LSM3, GIPC1, GLUD1, MYDGF, RAC1, ACOT13, GALNT2, ATP6V0D1, EIF3D, MRPL19, IPO9, TAGLN3, EFTUD2, UBE2N, KRT31, SEMG1, ENO1, VAPB, ABCF1, FBL, RAB10, ATP5F1A, TKFC, HSD17B12, NAGK, ARL3, LTA4H, PAICS, TCERG1, MPC2, GM2A, EPDR1, SLC35A4, MRPS28, HSPH1, RPL3, VCP, PRRC1, GSS, TTC33, PDCD5, CRIP1, S100A7, PTBP1, MAIP1, NAP1L4, PAFAH1B3, EXOSC7, CHMP2B, RPL18A, FARSA, TMEM43, TMED5, LYRM4, UBE2H, DHX9, HDLBP, CTBP2, PPIB, CKM, ITGB1, SLC25A5, ATXN10, CFAP20, MAP4, DCPS, SSR3, TUBB6, UBXN1, CPSF3, CPA4, MTCH2, MAP1LC3B2, SERPINH1, METAP1, SNRPD2, TCP1, GNS, MRPL44, KHDRBS1, ENO3, EPPK1, EHD2, SAMM50, A2M, ERP29, DDX6, CHCHD3, ATP1B3, APMAP, LMAN1, PSMB1, CPNE9, HNRNPA1, RXRB, MRPL28, LEMD2, MRPL3, PICALM, OTUD6B, PIGR, PRPF4, ZG16B, EXOSC5, RPA1, ATP5PD, SLIRP, CTPS1, HSPBP1, ANXA2, CAT, MRPL40, EIF3J, RBM15, LCN1, RBMS1, TAGLN2, MYORG, PCYT2, HMOX1, NDUFB11, RANGAP1, CSNK2B, COPS2, DDX17, EIF4H, MRPS30, MGME1, GMDS, MTPN, VBP1, CRIP2, KRT18, PRPF19, CISD2, LACRT, PRPS1, SPCS1, RPL29, MOCS2, UBA1, RO60, HMGB2, S100A9, FOLR1, GRPEL1, BTF3, COPS7A, RPL26, USP39, SUPT16H, MICOS13, TFG, TOMM40, CCDC127, RCN1, UBA5, CELF1, EBP, TXNDC9, RBM14, NEDD8, H1-5, AKR1C2, ARPC1A, HADH, ACTN1, CAPZA1, KPLCE, VTA1, TUBA1B, RPS3A, SRPRA, GALNT1, GABARAP, CLINT1, ATAD3B, TRIP10, GSR, NUP210, GSDME, RPL6, LGALS3, ACAA2, ARF6, ATP6V1G1, H1-4, PFAS, RPS27, HM13, MDH1, UBE2I, HNRNPK, FLNA, IDH3B, SHMT2, CDK4, KRT72, ENO2, SLC25A3, ASF1A, PDCD6IP, FAM120A, PCBP2, ARPC1B, PPP3R1, MRPL43, QDPR, FKBP9, GSN, SEC23A, ADSS2, SSRP1, DTYMK, PSMC5, CZIB, STOML2, GLRX5, RPL4, EIF3K, PDCD10, AP2S1, PYCR2, FLNC, LMAN2, COMMD9, EIF4A3, NUDC, SH3BGRL3, NENF, RPL17, OTUB1, CYP51A1, PPP1R7, THRAP3, HP1BP3, BLMH, YTHDF2, PABPC1, MYH9, YWHAQ, DNPEP, CNN2, NQO2, PAFAH1B1, LGALS7, YIF1B, PKP1, SRP19, MAP1B, MYL9, PPP1R8, EIF2B1, MRPL1, RPL37A, EIPR1, HNRNPH3, ARF4, RSL1D1, PFDN5, RPL14, DAP3, GADD45GIP1, GFUS, ATXN2L, SGTA, COX5A, SCD, IGF2BP3, NUP98, GORASP2, PGM1, MT-CO2, ELOB, PDXK, VMA21, ACO1, SUMO1, FUNDC2, ACOT7, TMX2, AK3, RAB5C, SPCS3, SURF1, EPB41L1, CSTF2, RNASEH2A, CST4, PARP1, SCAMP3, EMC7, CTSC, CRKL, EHD1, RBM8A, XRCC4, RPL22, SCARB2, ANXA7, NPLOC4, BZW2, B3GAT3, HARS2, ANP32A, PYCR1, RPS13, ERI1, ERGIC3, NDUFA6, EIF2S2, GALE, COLGALT1, EMC4, VDAC2, TIMM23, CUTC, UQCR10, ANXA1, CTNNB1, NAA10, S100A14, TIMM50, FKBP4, RPL32, DDB1, CRK, SEPTIN10, IVL, RRM2, CCAR2, FAM177A1, KRT5, LSM7, PACSIN3, RAB32, SLC1A5, P3H1, MCM5, GOLPH3, HYPK, SLC25A20, RPS15A, INPP5F, LSM5, CBX3, KRT80
Column: ja4c12928_si_006.xlsx-A_vs_A3-Gene

Paper: PMC11848821 (part 2 of 3)
